Paper: PMC1802828
Gene lists read by software from the paper's tables and supplementary files (Rummagene). Names were converted to human gene symbols, whatever the organism studied; row order is not kept.

Column: pgen.0030029.st004.xls-Sheet1-Gene
Caption: other SNPs showed significant associations with bladder cancer risk (see Tables 2, S3, and **S4**)  Genotype Cell Counts for Cases and Controls(19 KB XLS)  Click here for additional data file
Genes (21): ARHGDIB, CETP, CYP24A1, CYP7B1, ESR1, FZD7, GHR, GPX4, HSD17B4, LIPC, PLA2G6, PTH, RB1CC1, ROS1, SHBG, STAT1, STK11, TERT, VEGFA, XRCC4, ZNF350
